Paper: PMC11785702
Source: Rummagene, which extracts columns of genes from supplementary tables. Genes are given as human symbols even where the study used another organism, and not in the table's order.

Column: 10549_2024_Article_7477.nxml-Table_1-Gene_name
Genes (7): EGR1, GAPDH, TMEM176B, RASD2, C1QB, C1QC, IFIT3
